Gene lists read by software from the paper's tables and supplementary files (Rummagene). Names were converted to human gene symbols, whatever the organism studied; row order is not kept.

Genes (20): SULT1A1, ATP7A, ADH6, CYP2C8, FMO5, HAGH, SLC7A5, CAT, CYP4F3, PLGLB1, GSTO1, ALDH2, CHST13, SLC67A1, PPARA, HSD17B11, ABCC2, ID1, ABCB1, SOD2
Column: 41598_2024_84561_MOESM1_ESM.xlsx-Table_S2-Unnamed_1

Paper: PMC12000279
